Paper: PMC7326764
Source: Rummagene, which extracts columns of genes from supplementary tables. Genes are given as human symbols even where the study used another organism, and not in the table's order.

Column: fcell-08-00453.nxml--Top_degree; fcell-08-00453.nxml--Top_closeness
Caption: common nodes that were present in the top five of each index described above (**Table 3**)  The top five mRNA with largest degree, betweenness and closeness in mRNA-mRNA networkKALRNCD137SOCS1RNLSPAX1
Genes (5): KALRN, RNLS, SOCS1, PAX1, TNFRSF9

Column: fcell-08-00453.nxml--Top_betweenness
Genes (5): KALRN, PAX1, ACE, TNFRSF9, ADGRG1
